Paper: PMC11018357
Source: Rummagene, which extracts columns of genes from supplementary tables. Genes are given as human symbols even where the study used another organism, and not in the table's order.

Column: v319.xml-Table_1-RBPs
Genes (12): SRSF10, SLU7, ZFP36, RBMS3, RBFOX2, EDRF1, YBX1, SRSF1, CELF1, FTO, EIF4E, CPEB1
